Paper: PMC7540214
Gene lists read by software from the paper's tables and supplementary files (Rummagene). Names were converted to human gene symbols, whatever the organism studied; row order is not kept.

Column: mmc1.docx-0-Code
Genes (19): FAU HTR1E PSMD1 RPS13 RPS15 RPS16 RPS17 RPS18 RPS19 RPS20 RPS21 RPS23 RPS24 RPS25 RPS26 RPS27 RPS28 RPS29 RPS5
